Paper: PMC7796968
Source: Rummagene, which extracts columns of genes from supplementary tables. Genes are given as human symbols even where the study used another organism, and not in the table's order.

Column: NIHMS1645488-supplement-Large_Excel_File_with_Supplementary_tables.xlsx-Sheet1-Unnamed_3
Caption: in Figure 2 with the literature evidence for each gene’s ranking included in the **supplemental tables**
Genes (448): ALG8, MICOS13, SLC26A2, THSD1, PEX16, TIMM50, VARS2, NEB, SCN4B, DNAH14, SOX18, SLC35A1, MARS2, BRAP, RPS28, NPC1, PDGFB, SLC18A3, KBTBD13, REN, P4HB, MIB1, KCNE1, TRIP11, CALCRL, GATB, GLUL, RPL35, CTSA, LARS2, HBA1, SUMF1, CDK5, BSND, SCN5A, RPL18, LYRM4, ALG6, MTRFR, ATP6AP2, CLPB, KAT6B, TARS2, MTO1, CAV3, ASAH1, SSR4, TNNT1, DHCR7, RAD21, SLC35A2, EPB41, KCTD1, TAPT1, MKS1, ATP6V0A2, IFT172, RIPK4, MYBPHL, COG6, ACE, TSFM, MACROD2, UROS, RPS15A, BRAF, TREX1, FRAS1, IDUA, PEX11B, MIPEP, IFT140, SPTB, GFM1, EBP, TNNI3, WDR81, MED13L, FOXP3, GNE, NRAS, PMM2, RPL31, TP63, RPS29, HGSNAT, QRSL1, MYBBP1A, RRAS2, GPC4, TMEM67, VMA12, PEX7, MRPS2, SLC12A1, COG8, CCBE1, COG7, SGSH, DMPK, FASTKD2, TIMM22, SLC22A5, SERPINA11, ATP11C, STX11, TNNC1, MID1, ADAR, MRPL3, COG2, PPP3CA, RPGRIP1L, DYNC2H1, RAPSN, ALG13, GATC, GNPTAB, PSAT1, TCTN2, TNNT2, GTPBP3, GLMN, KIF20A, RNASEH2B, PEX10, GRIN2B, KLHL41, KCNQ1, ACTA1, HSD17B4, SLC35C1, SAMHD1, STXBP2, CNBP, TUFM, HADHA, KCNH2, FLNA, IFT52, SVOPL, RSAD1, XYLT1, RRAGC, PHGDH, DPM1, KIF14, PEX5, RPL26, RPL27, CFL2, RPS17, GATA1, HADHB, TRNT1, CHRNA1, RPS24, ACTG1, ALAS2, STT3B, DYNLT2B, RPL5, MYBPC3, ELAC2, FREM2, NPL, ANK2, MAGT1, HOXB5, ERCC6, FEN1, ITPR1, EVC2, PIGN, CYP11A1, PEX2, OPA3, SMN1, TTC21B, DOLK, ARSB, RAF1, MYH6, AKAP9, PNPT1, MRPS7, SLC39A8, NPC2, PEX12, RMND1, NUS1, MMACHC, TRMT5, CALM1, TCAP, MYOM1, ERCC1, ERCC2, ALG12, B9D2, PEX1, PLPP2, PGM1, TRIP4, B9D1, PIEZO1, FAT4, GBA1, HRAS, INPPL1, CEP290, STT3A, SMC3, ALG9, IFT81, CC2D2A, TRIT1, FHL1, COL1A1, KLF1, DDOST, NAGLU, MPI, AARS2, DHDDS, EPHB4, RPS27, ITGA9, CSRP3, CHRND, DTNA, VCL, TSC1, SLC6A9, ALG11, LAMB2, IDS, GJC2, IFT80, CEP120, TALDO1, ALG1, CALM3, FZD6, RFT1, VEGFC, RASA1, DOK7, RPS26, RPS7, CSPP1, G6PD, MOGS, MRPS14, ERBB3, TMEM216, MRPS22, MYL3, BLTP1, RNASEH2A, IKBKG, ALG3, PLN, RARS2, FARS2, HYAL1, NKX2-1, FLVCR2, TXN2, ATP5F1A, GFM2, NARS2, ENPP1, CLCNKA, IFT122, ACTN2, GLA, PRF1, HBB, TMEM107, C1QBP, INVS, FKTN, PKHD1, CDC42, AGGF1, TPM1, TSR2, MUSK, MVK, RPS10, DYNC2I1, VMA22, IFIH1, GLE1, KDM6A, ASCC1, INTU, MYO18A, HBD, MPDU1, ALG2, GALC, WDR19, KRIT1, MRPL44, COG5, PEX19, DPM2, NEXN, PLD1, CACNA1C, MGAT2, SRD5A3, PIK3CA, TRMT10C, COG1, RGMA, NEU1, AGTR1, NMNAT2, PEX26, GATA5, CLCNKB, PEX13, MRPS16, GPC3, SHOC2, PTCH1, OFD1, PKP2, DPM3, CHRM3, KIF23, GATA4, TMEM231, PRPF19, TPM3, STRA6, COL10A1, DYNC1H1, NPHS1, NEK9, CYBB, CDIN1, MYPN, BICD2, TMEM165, PPP1CB, LIPA, AIFM1, HDAC8, DUOXA1, B4GALT1, ACTB, KMT2D, DNAJC19, SMPD1, LZTR1, DPAGT1, ALG10B, IFNG, SNTA1, FIG4, MYOZ2, GATA2, ALPK3, CLN8, IFT43, CBL, SMAD6, NDUFB10, FOXC2, KRAS, KCNN4, PEX3, EARS2, NPHP3, AUH, SOS1, LDB3, GALNT14, HK1, CHRNB1, FH, MAP2K1, EVC, CHRNG, KCNJ1, FCRL4, RPL15, NUP88, DYNC2I2, MRPS34, CHD2, SOS2, MYL2, KCNJ2, MED12, TTN, PRKCE, CALM2, SMC1A, WT1, PIGA, GAA, MTFMT, CARS2, MYSM1, PKLR, CYP21A2, FLNC, SPTA1, RPS19, SFXN4, COL2A1, WNT7A, SERAC1, LBR, PTPN11, MOCS3, NIPBL, KCNJ5, MRAS, RFWD3, PRDM16, SYNE1, MKKS, PEX14, COG4, LAMP2, RYR1, KCNE2, SMN2, RNASEH2C, AHCY, RIT1, TSC2, MYLK2, HTRA2, UBN1, PEX6, HBA2, JPH2, SLC35D1, ACTC1, MAP2K2, PRKAG2

Column: nihms-1645488.nxml--Condition
Caption: reported cases of NIHF. Group 2, genes with emerging evidence for association with NIHF, (**Table 2**)  Genes and associated syndromes with emerging evidence for an association with NIHF based on a single reported case in the literature. Abbreviations: Mito (Mitochondrial); Sterol (Sterol biosynthesis disorder); CDG (Congenital Disorder of Glycosylation); LSD (Lysosomal Storage Disease); FAOD (Fatty Acid Oxidation Disorder); GSD (Glycogen Storage Disease)PPP3CAPKP2Sialic aciduriaSTT3BSLC22A5DHCR7PEX3GAARARS2HK1Sideroblastic anemia with B-cell immunodeficiency, periodic fevers, and developmental delayGATA2PIGNKRIT1PTCH1CYBB
Genes (30): PRKAG2, ATP11C, SLC6A9, INVS, WDR81, ITPR1, HSPD1, SLC25A26, TTN, DNASE1L3, GATA5, MMACHC, COG6, KCTD1, FLVCR2, GRIN2B, MYSM1, CYP11A1, TAPT1, FKTN, COL1A1, IKZF1, PHGDH, NEK9, MED12, MID1, CALCRL, MED13L, WT1, RIPK4

Column: nihms-1645488.nxml--Gene
Genes (14): RARS2, GATA2, KRIT1, PKP2, STT3B, SLC22A5, CYBB, HK1, PTCH1, PEX3, PIGN, DHCR7, PPP3CA, GAA
